Paper: PMC4826276
Source: Rummagene, which extracts columns of genes from supplementary tables. Genes are given as human symbols even where the study used another organism, and not in the table's order.

Column: v1.xml-Table_1-Closest_Gene_20kb
Genes (15): HSPA13, FRZB, CACNA2D3, GPR139, NUAK1, SP110, KIAA1217, HCN1, GABRR1, NUP93, DCC, PRDM15, GRB10, SRGAP3, BMPR1B
